Paper: PMC5904819
Gene lists read by software from the paper's tables and supplementary files (Rummagene). Names were converted to human gene symbols, whatever the organism studied; row order is not kept.

Column: BMRI2018-3242574.nxml--Gene_name
Caption: Each sample was measured in triplicate wells. The target gene primers are shown in **Table 2**  Gene subtype oligonucleotide primersAPLNAPLNRCDH5/CD144PTK2SRCOCLNTJP1GAPDH
Genes (7): APLN, APLNR, GAPDH, OCLN, PTK2, SRC, TJP1
